Paper: PMC6839454 (part 2 of 2)
Source: Rummagene, which extracts columns of genes from supplementary tables. Genes are given as human symbols even where the study used another organism, and not in the table's order.

Column: kca-3-kca190051-s005.xlsx-Sheet1-48_hr_down
Caption: 594 and 997 genes were up- or down-regulated, respectively, compared to control (Fig. 3A) (**Supplemental Table 5**)  Supplementary Material  Click here for additional data file
Genes (1100): FAM131C, CCDC69, TNFSF13, HID1, FAM24B, LIN7A, C11orf65, CFAP157, NECAP1, SLC23A1, TRABD2B, ZSCAN5B, ZC2HC1C, AZU1, CALHM6, PDE4D, PCDHGA1, MSL3, SARS2, GSTA4, SPINK13, HSD17B6, ZNF200, RPP14, FKBP14, CGB7, GBGT1, SUGCT, SYTL1, FLRT1, SLC2A14, NRIP2, VPS11, SLC47A2, SLC68A1, MYBPH, PSMC3IP, GDF9, NTNG1, NR3C2, ERVMER34-1, INKA2, MITF, GSTM1, EAF2, PLEKHA7, NMNAT3, KCNN4, OR2A4, TMEM229A, MKS1, STEAP1B, P4HTM, AP2A1, KLF8, TMEM129, SERHL2, CENPA, B4GALT2, GPBAR1, SUPT20HL1, CDHR2, PRSS3, SORBS2, NEDD4L, HECW1, DIAPH3, SNAP23, IVL, RHNO1, GPR146, NME1-NME2, CYTH2, ADAM28, UNKL, ZKSCAN3, SLC66A2, NR1H4, EXOC3L1, ANGPTL8, CCBE1, SLC24A5, KCNF1, C20orf141, HNF4A, MYOZ3, ZNF596, ADCY10, ERCC6L2, RASGRP1, BIRC5, SERPINB5, NLRP1, NETO2, TMEM156, MSLN, ARID5B, AFAP1L1, NPPC, CLCN2, IZUMO4, ALG1L2, PCDHB11, PRSS36, ENPP3, NEIL1, LRRC20, MMP1, CIMIP2C, KATNAL1, SLC9A2, MYH11, HOXA13, RPRM, FGFR2, KIAA1755, SYTL2, PDZK1, LCTL, PHF10, NFRKB, BAGE4, EXTL2, TRAPPC13, THRA, SCUBE1, SOX15, DAPL1, KATNAL2, FANCD2OS, FAS, SLC6A20, TFR2, DIRAS3, GNG2, ABCG2, SYT15, RBP1, GNGT1, MMP11, TXNDC5, FANCL, SAFB, CIMAP3, RFC5, ZNF283, KAZALD1, RAB3A, C16orf86, TESC, INTS9, KCNIP1, GCKR, ALDH3A1, MYO1F, CYP26C1, TRAPPC2, LDHD, NFKBID, CCNT2, ZNF432, HPGD, CPA6, SYP, NKAPL, CILK1, TSPAN10, PEX5, NUDT9, FAM110A, SYNRG, LNX1, COX16, PLCB1, CERKL, RAB43, SLX1B, ACMSD, SLC2A10, ZNF491, C1orf54, FBXO39, RPL21, PLVAP, CDK20, BGLAP, NFIB, PMFBP1, RIMS2, SERPINF2, KCNA5, CATSPERZ, FMO5, ARRB2, HOMER1, BMP4, CNTNAP3, CAMTA2, CASP2, TRIQK, SACK1C, FAM193A, KLRG1, ITGA2, FAM3D, TRPV4, SLC5A2, AURKC, GAL3ST4, NUP62CL, F13A1, ZBED6, POLN, ZNF674, VEZT, CHRDL1, SLC22A11, MOB3C, BMI1, NRF1, PREPL, RAB30, CLEC2B, ATXN7L1, LEMD1, PTP4A3, SAP30L, MGARP, MAFG, SLFNL1, XPR1, SACK1B, DEPDC7, SPATA17, CPAP, ZC3HAV1L, BNC2, CISH, AANAT, ZNF69, KIAA0319, ZFP37, C3orf18, NOXRED1, C8G, TTC32, MFAP3L, FAM184A, LTBP1, CENPV, ASB6, KAT7, KEL, MCIDAS, FAR2, GLB1L, FSBP, SPMIP5, ANKS1B, ZNF33A, C20orf144, PLA2G4C, IRAK1BP1, TRAF3IP3, H4C2, REP15, TLK2, VSIG8, NAPEPLD, VEPH1, CCDC163, FCER1G, CYP3A43, RAB37, APBB1IP, MINDY1, EDA, HPDL, TRIM54, BCAT2, RAB19, BTF3L4, KCP, MBNL3, MRPL42, PELI3, LIPC, JAKMIP1, FCAMR, DRC2, RIPK3, CCNDBP1, RASGRP3, KRT15, H2BW2, LAYN, CPT1C, CLIP3, PRR29, PDZRN3, PARP2, GJB5, MAP7D3, CACNA2D2, HLA-DRB5, RND2, BARD1, PTPRO, ZNF665, ALS2CL, IVD, JKAMP, ATE1, GBP5, GSN, CPED1, UFSP2, NCCRP1, LPAR4, LDHAL6A, STARD5, METTL27, KLHDC9, ABCB9, FOXM1, TRPA1, FAM161A, AIFM2, GALM, PRKACB, PLA2G6, MED18, BAALC, DYNLRB2, MYBBP1A, S1PR2, TMEM266, TM4SF19, PHOSPHO2-KLHL23, EVI2A, TAFA2, NEK3, RLN2, SNX21, PLEKHG6, RAB40A, RANBP6, DUS2, LRRC36, HCN4, RHD, CENPS-CORT, RBP5, GZMM, CFAP251, LRRC8D, GPR162, ZCWPW1, C1orf210, RPUSD3, ZNG1E, GIP, CHRD, PCDHGA4, UBXN10, DYSF, FANCC, NECAP2, PKD1L2, FAM167B, GSTM4, CDH23, CARD14, XCL2, CA14, RNF122, MAK, PDHA2, GBF1, BEX5, CCDC154, H2BC11, SLC11A1, ATP8B3, KCNH2, HEY1, DLX1, DPYSL5, AK2, PRODH, B3GNT3, NFE2L2, NTNG2, ZNF141, AIFM3, ICAM5, PPP1R36, CFAP141, ANKRD61, CEP164, ENTPD1, TBX1, CTU2, INHA, UBE4A, GPR3, DYRK1B, TPRA1, SPHK2, TOX2, KCNQ5, PLEKHN1, FKBP6, SLC26A9, NYX, ADTRP, TMEM67, NUDT6, EFEMP1, CKMT2, P2RX7, TFEB, FMN1, HHIP, CNNM2, SLC39A5, SIRT2, PRELID2, UNC5CL, HSD17B1, XKR5, COL17A1, ZNF540, ZNF518A, KIF23, PALM3, CARNS1, ARTN, CPEB1, WDCP, CLDN12, BAIAP3, DMKN, RDM1, TMEM8B, DENND2A, ARNT, CAPS2, RAB41, TTF1, NUTM2F, ADA, RNF185, FARP2, DAW1, ORC4, MISP, ECHDC2, FAIM, BBS9, POU6F2, COL16A1, COMMD9, CCT6B, CDC45, TMEFF1, RTKN2, HERC3, SLC22A14, CBY3, SLC40A1, THEMIS2, ZP1, TSTD1, NREP, RGL3, MECR, PPP6R3, TBCK, SYNE2, ZNF583, ARL14, GJB1, ASPRV1, AOC2, FOXO4, ESYT3, MAP3K12, MASP2, FAM86B2, SCNN1A, CCDC110, BTNL8, TMEM176B, SNAI3, PIPOX, IRF6, CHN2, USP3, MAGED4, TLCD4-RWDD3, ZFYVE28, CATSPER2, SULT1A1, ARHGDIB, ITGAD, BBIP1, GDAP1, DNLZ, PILRA, TNNT2, TRAF3IP2, SERPINA5, KNSTRN, TRIM13, PRR5L, SEC14L6, FBXL20, DGKI, MATCAP2, TTLL3, SLCO2A1, DIXDC1, H2AC4, TMEM107, MYH13, STOML1, STUM, RCN3, SYCE3, MSI1, RASAL1, VAMP1, SLX4IP, TTYH2, CYS1, GRIA3, SLAMF7, ZNF473, ZNF611, PHKB, ATP11C, CRIP3, IFI16, MBLAC2, LYPD3, CACNA1A, HOXC5, DET1, PGAM2, PRORP, CYB5D2, HAUS8, APOA4, ZMYM2, TP53TG5, GLCE, BAIAP2L2, SLCO2B1, PTCD1, FAM25A, YIF1B, HERC6, TIMD4, FBXO43, SLN, ADIRF, JAK3, LMOD1, PLCH1, HSPB2, FZD9, STAT3, RIMBP3B, H2AC25, MDFIC, WDR72, NLGN1, PIP5K1A, KCNRG, VRK3, ALOX5, FOXN3, MSRB3, RGS16, SFXN2, CSF1R, CLDN18, SLC38A11, DLG3, LGALS12, ZNF658, TNRC6B, FBXO6, MAPK8IP2, CCDC7, TCEAL6, SLC2A4, PSEN1, ZNF222, PCDH7, TMEM81, TRIM6, ANXA9, MROH6, PABIR3, TCOF1, BAGE5, TTC21A, MSRA, BNIP1, SSUH2, ADM5, KRT13, SGO1, ZNF620, RBBP4, CAPN14, LMO1, ANAPC11, FZD4, SCN5A, SHF, DTX1, CYP2C18, PAN2, GCNT1, ALDH1L2, USP4, CHRM4, TMEM51, ILF3, DRC11, MMP28, COL14A1, PLSCR3, FAM86B1, GLDC, RABEP1, SLC26A6, SDCBP2, CIB2, NNT, PLIN1, PDLIM3, ZNF138, CARD9, GM2A, CACNB4, SLC25A45, GTPBP8, RAMP1, PRG4, FUOM, BRPF1, CD160, ZNF30, DLG4, SPC24, RPGRIP1L, TMEM139, RAPSN, PMCH, ARMC9, SCARF1, STX19, MBOAT1, ACSF2, FBXO28, VLDLR, DYNLT4, SLC60A1, LAMA2, LY96, H3C6, LPP, SSBP2, NOL10, FAM53C, SPINK5, SLC25A19, ATG9B, CLXN, KHK, TREX2, FGF20, GPR85, TUBA3D, ZNF506, ZNF530, NCKIPSD, PEPD, ICA1, SHOX2, FAM184B, PCP4, CD247, MATK, EXOC6, NR2F1, ZNF219, MAD1L1, UGT1A4, CNN1, NRARP, GPAT2, GIPR, FAM170B, ZNF98, TMEM88, MPDU1, TMEM52, TOR2A, NOSTRIN, GRIK5, SCAMP5, PMEL, DMAP1, PLAC9, PID1, NAT16, JAG2, TGIF2-RAB5IF, DNAI3, LAMP5, TMEM176A, DCTN3, MCC, CHST13, KCNK7, PARN, RASD1, ACSS1, SPATA12, MAPRE2, MVK, ZRANB3, WDR93, CA7, ARHGAP42, RNASE4, SCN2A, MLXIPL, SWSAP1, ENOSF1, FAM168A, GPT, RPS6KA4, NCAPG, MUC1, PDE4DIP, EFR3B, CIMIP2B, MESP2, RSRC2, ZNF878, TWIST2, SLC34A1, CLEC4A, PLA2G4A, NAGS, MCTP2, PIDD1, NPW, MLH3, H4C3, NCK1, DIP2A, KCNE3, XPA, DENND5A, PAQR6, RPH3AL, RNF212, MAGIX, CHRNA10, KCNJ8, TMC4, EFNB3, RDH16, ENPP1, CTC1, CHL1, VNN1, ACADVL, CTSV, AQP3, DNASE1L2, MBIP, CPO, GNMT, CFAP210, CCDC106, DDAH1, FABP7, SRGN, SLC46A2, PLEKHH3, ABCC10, GJC3, PNMA8A, CCDC68, GNLY, PPP4R1, PAGE2, HES6, DIPK1A, CCDC148, DRD2, RNF175, C9orf43, CEND1, AMN, INPP5J, TMEM273, COL4A3, ZNF385C, MOB3B, CUL7, MME, STRA6, RFC1, PSIP1, AKAP19, MYO5A, PSG1, TRIM7, AMBP, INPP4A, RBM14-RBM4, GOLGA8T, TMEM91, MARVELD3, KAT5, FOXE1, IFNAR2, GLT8D2, WNK4, FASTKD2, NDRG3, AOX1, IFT27, EMILIN1, CDK15, ARMCX3, VN1R1, SELENBP1, SLC18B1, AMT, CCDC169, SLC52A1, CMKLR2, DPP8, ZYG11A, WARS2, DCTN2, PTGFR, KRT80, FGF13, ZNF534, TBXA2R, KRABD4, ZNF728, GLI2, ZFAND5, MEIS1, SLC10A4, SYT1, ST3GAL6, ISOC2, RASSF5, TUT4, CHD3, SYNGR4, ASB9, ANG, KCNN1, MATCAP1, C2orf76, TVP23C-CDRT4, NR4A1, PCDHGC4, TSTD2, PAX6, DTNA, KDM8, PGBDF, PMS1, IRX4, PTPDC1, ARX, GSTCD, ENO4, TAFA5, CYP4F3, PCDHGA11, LDB3, RPGRIP1, UBXN6, MMP16, UGT2B11, GPHRA, ZSWIM8, PTPRB, CEP128, PEAR1, ZHX1, ASH2L, DNAJC22, HESX1, NIPAL1, DRC9, IFT38, NEURL4, KIAA0825, GSKIP, TOMM20L, NR1I3, ZNF630, CLDND2, RNF224, TMEM191B, GDPD3, ARK2C, RORC, RAB17, CPZ, BST1, PRSS27, ABHD1, ESR2, LARGE2, CCR10, TNRC6C, DRC12, FUZ, CDKL2, TXNRD1, PDLIM7, CCM2L, MIPOL1, PIK3C2B, MAGEC3, UBE2W, ZNF142, GSG1L, CLIC3, STX8, AMACR, LRFN4, FUT7, GDPD1, RIPPLY1, GUCY1A1, ADARB1, DERL3, SLC9A9, ZNF20, RPAIN, TDRKH, WWC1, SLC9B1, MMP19, LLGL2, DRC5, CST6, CAPN3, MRM1, UTP14A, SEMA4G, DEPDC5, TRPV1, PNKD, CDKN3, L3MBTL1, DNAJB12, SFRP4, GOLGA6L4, BHMT, TMEM217, AADAT, PCCA, PPP1R3C, CPXM1, LRRC43, INPP5D, IL12RB1, KRT7, ARHGAP11B, JMJD1C, VWA5A, ZNF610, PHKA1, KCNV1, EML2, ARHGAP19, HOXD11, PPIL3, SPATA7, SLC4A4, KYNU, VSIG10L, GRAMD1C, DROSHA, WFDC10B, MKNK1, PCDHB6, ARSG, ACTN2, EFNA3, ZNF90, SMIM24, WDR20, PDP1, PTK6, CFAP91, IFT122, KIF9, MPPE1, PRRX2, NMU, MMP25, PLGLB1, ZNF280A, WRNIP1, TMEM98, DUS4L, GPR37L1, ATP1A2, CEP41, ACRBP, HOXA4, PHACTR4, SLC1A3, ISCA2, ZDHHC19, ZNF260, PAOX, TCEAL4, SLC12A4, TSPAN17, ITGA7, UBOX5, CRYBG2, KRT32, C19orf18, ELAC2, ZFP3, LGR6, HIGD2B, RPS6KL1, FBXL6, ERN2, CYSRT1, LRRFIP2, C1QTNF2, C10orf95, RAB44, COPZ2, CRABP2, CXCR3, HOXC11, TATDN3, ZNF562, AKNAD1, SLC27A5, TRPC4AP, PTGER2, IRX6, CLHC1, KLF7, POLR3E, POU3F4, IL6ST, MPDZ, GCSAM, MFSD11, KIAA0586, CPA4, CYTH4, SLC25A12, EVI5L, PAK6, IFI6, MAPKAPK5, LMTK1, CCDC51, TMEM44, ENPP2, NRG1, FOXRED1, ITGA10, MAP3K6, TMEM31, FAM13A, SP5, NCBP3, ANXA8, LYSMD1, CDCA7L

Column: kca-3-kca190051-s005.xlsx-Sheet1-24_and_48_hr_both_Up
Caption: 594 and 997 genes were up- or down-regulated, respectively, compared to control (Fig. 3A) (**Supplemental Table 5**)  Supplementary Material  Click here for additional data file
Genes (95): PCSK6, TBC1D16, FNTB, USP6NL, INSL5, TCF20, CLPTM1, SRMS, PCDHGB2, ZFAT, MX2, WDR62, PRXL2B, GJC2, GBX2, LDLR, MIA2, ZNF273, ARID4B, PTGER1, ZNF761, ASB12, POC1A, RAD54L2, CNOT9, PLA2G3, TUG1, MT1HL1, NSFL1C, FOXD4, DNA2, ZNF785, CDYL2, DRC3, DNAJC28, KLLN, GNG3, TMED8, CD274, FNIP2, AGO3, UEVLD, ADCK1, MFSD1, KHDC1L, ZNF529, FUT2, NBL1, ACBD4, GAS1, KRTAP5-1, ZCCHC18, C4orf46, ALKBH2, USP15, C1QTNF12, C19orf12, TIPE3, SLC30A4, LAT2, PNMA6A, MAGED4B, AP4S1, PCDHGA6, HSPA6, PCSK9, PARD3B, MZB1, NCR3LG1, NCKAP5, IRF5, PDPK1, POMK, ANKRD54, GALNT4, HOXB13, GJC1, S100A4, ZNF551, MT1M, SPDYA, PRH1, SPATA25, NXPE3, TSTD3P, SLC16A5, DENND10, TEF, SLC10A5, ZNF891, MT1F, NEFM, DNAJA4, RPGR, USP20

Column: kca-3-kca190051-s005.xlsx-Sheet1-24_and_48_hr_both_down
Caption: 594 and 997 genes were up- or down-regulated, respectively, compared to control (Fig. 3A) (**Supplemental Table 5**)  Supplementary Material  Click here for additional data file
Genes (240): BTNL8, RLN2, CATSPER2, TOR2A, LRRC36, RPGRIP1, ZNF540, RPRM, ZNF30, ZP1, MISP, SULT1A1, CACNA2D2, POU3F4, SSUH2, CHRDL1, FBXL20, H2AC25, SLC2A10, PALM3, BHMT, HOXD11, KRT32, ANXA8, CFAP157, SELENBP1, ADM5, CENPS-CORT, BBIP1, IRF6, CCM2L, CPA6, KIAA0586, ZNF620, VSIG8, RAB44, TTYH2, MPDU1, DYNLT4, GDF9, FGF13, RBP1, LDB3, GDAP1, PMEL, RPS6KL1, SAFB, SYCE3, ARRB2, CFAP210, NOSTRIN, LTBP1, TAFA5, KCNJ8, KCNV1, FOXO4, C9orf43, SACK1C, CYP26C1, BEX5, SPINK5, CFAP141, MYH13, BAALC, DCTN2, GJC3, PAN2, ITGA7, STARD5, TIMD4, KIAA0319, FAM25A, CYB5D2, SEMA4G, FMO5, KCNH2, CMKLR2, GPAT2, C11orf65, GDPD1, CCBE1, NRF1, SCN2A, BMP4, PDLIM3, AIFM2, ADIRF, CD247, HOXC11, C20orf141, RGL3, ARSG, PIDD1, SLC2A4, MSRA, FAM170B, TMEM8B, PSEN1, RAMP1, ZNF534, CACNA1A, ERN2, POLR3E, BAGE4, LMOD1, MAD1L1, SHOX2, DPP8, CTU2, CYP4F3, FUT7, FAM184A, TNFSF13, PLEKHG6, TBCK, INKA2, CARD14, DROSHA, DRC9, POU6F2, UGT1A4, TMEM107, SLC5A2, PLEKHN1, KCNK7, LYPD3, DRC5, NPPC, PMS1, MAGEC3, NME1-NME2, MFAP3L, TAFA2, ANGPTL8, GUCY1A1, SPATA12, TRAPPC13, TMEM139, MAGED4, CIMIP2C, STX19, ENOSF1, ADAM28, RORC, JAK3, TRIM13, PAQR6, MATK, RASD1, RFC1, SP5, CBY3, KRT13, SLC9A9, ZNF610, PTPRB, SDCBP2, ABHD1, TMEM266, LAYN, UBOX5, CYP2C18, SLC38A11, EMILIN1, KCNRG, WARS2, KLRG1, MDFIC, SYNGR4, TMEM52, LLGL2, ZDHHC19, DRC11, NIPAL1, CTSV, DAPL1, SCN5A, DNLZ, TNNT2, NR1I3, FANCC, HSPB2, KCNF1, MCC, AURKC, PGBDF, CCR10, SLC52A1, PSMC3IP, AZU1, NUP62CL, KRABD4, ATE1, FAM3D, ZFAND5, GRIA3, RHD, CPAP, APOA4, CUL7, CPEB1, MMP1, CPT1C, HAUS8, TREX2, LDHD, GNGT1, ENPP2, TMEM191B, CST6, GPBAR1, CHD3, RNF212, DERL3, ATG9B, LRRC43, RBM14-RBM4, COL17A1, P2RX7, RABEP1, SCARF1, IZUMO4, C8G, MUC1, CHL1, PRSS36, RSRC2, NR1H4, CFAP251, ZYG11A, CCDC163, CNN1, WFDC10B, RGS16, GIP, AFAP1L1, ARHGDIB, APBB1IP, PPP1R36, IL6ST

Column: kca-3-kca190051-s006.txt--Unnamed_0
Caption: expression levels of 308 genes were available for the 480 ccRCC patients from TCGA (**Supplemental Table 6**)  Supplementary Material  Click here for additional data file
Genes (289): SRMS, DNAJC28, TREX2, AIFM2, ZNF30, ZNF540, CHD3, HSPA6, POU6F2, TBCK, NUP62CL, RSRC2, SLC10A5, PRSS36, CD274, FAM184A, MAGEC3, LRRC36, CYP2C18, DENND10, PLEKHN1, EMILIN1, DRC9, LRRC43, PCSK9, PNMA6A, NR1I3, SLC2A10, IRF6, STX19, SHOX2, USP6NL, SULT1A1, GPBAR1, GALNT4, RPRM, WARS2, ITGA7, KCNV1, MYH13, TAFA2, S100A4, DRC5, PDPK1, TBC1D16, CACNA1A, UEVLD, POC1A, COL17A1, PAN2, DAPL1, SACK1C, CTU2, DYNLT4, ZNF761, ATE1, NSFL1C, PALM3, KRT32, ABHD1, RASD1, SLC30A4, LDLR, CCDC163, PCDHGB2, TMED8, RBP1, HOXB13, PDLIM3, CMKLR2, TNFSF13, POLR3E, SPDYA, FBXL20, PMS1, RPS6KL1, PCSK6, CHL1, RFC1, ZNF273, FAM170B, ENPP2, ALKBH2, CUL7, GJC1, KCNRG, SDCBP2, GDF9, P2RX7, KIAA0319, ZFAT, SELENBP1, ZNF785, PSMC3IP, TOR2A, TIMD4, TMEM8B, TNNT2, TMEM107, TMEM139, DERL3, NPPC, NCKAP5, PCDHGA6, MATK, MAD1L1, RNF212, DPP8, BAALC, CPA6, DRC11, KRTAP5-1, SPINK5, BTNL8, TCF20, MMP1, FOXO4, ARID4B, MPDU1, GRIA3, FAM25A, CCR10, JAK3, ASB12, TTYH2, MSRA, DCTN2, UGT1A4, CLPTM1, FNIP2, ENOSF1, HAUS8, INSL5, KLRG1, GDAP1, CD247, FMO5, GPAT2, GUCY1A1, KRT13, DRC3, NME1-NME2, USP20, LAT2, WDR62, CFAP251, PSEN1, CATSPER2, NR1H4, MT1M, C8G, CPT1C, KCNH2, GAS1, ZP1, SAFB, CYB5D2, GDPD1, GBX2, SLC16A5, SP5, PRH1, DNA2, NIPAL1, FANCC, NBL1, CPEB1, NOSTRIN, PLA2G3, MUC1, WFDC10B, TEF, H2AC25, CCBE1, RGL3, FAM3D, MAGED4B, TMEM52, HSPB2, CNN1, KHDC1L, ADAM28, CDYL2, TUG1, MCC, RORC, AFAP1L1, PARD3B, USP15, ZNF551, POU3F4, AZU1, DNLZ, MX2, PAQR6, PTPRB, LDB3, MFSD1, FGF13, LLGL2, ATG9B, FUT7, ZNF620, ERN2, ZFAND5, ARHGDIB, SLC2A4, RPGR, SLC5A2, ZDHHC19, IRF5, ZNF610, SCN5A, APBB1IP, KCNK7, MAGED4, ZCCHC18, UBOX5, VSIG8, NEFM, RHD, ANXA8, MIA2, SEMA4G, LDHD, CNOT9, SLC38A11, MT1F, RLN2, MDFIC, FOXD4, HOXD11, FNTB, GJC2, CPAP, SCARF1, AP4S1, SPATA12, TRIM13, PLEKHG6, PTGER1, ARRB2, IL6ST, FUT2, TIPE3, AURKC, STARD5, CYP4F3, ZNF534, RPGRIP1, ARSG, LYPD3, DNAJA4, ANKRD54, RGS16, GJC3, NRF1, BMP4, RAMP1, RAD54L2, CHRDL1, KCNF1, APOA4, CACNA2D2, SYNGR4, CARD14, LTBP1, BEX5, KIAA0586, ADCK1, TAFA5, GNG3, ZYG11A, RABEP1, SCN2A, GIP, GNGT1, MFAP3L, ACBD4, CYP26C1, C1QTNF12, KCNJ8, LAYN, LMOD1, BHMT, ZNF529, CST6, SLC9A9, HOXC11
